Gene lists read by software from the paper's tables and supplementary files (Rummagene). Names were converted to human gene symbols, whatever the organism studied; row order is not kept.

Genes (15): LCN2 MPDU1 IL16 S100A9 TLE5 DNAJC8 MED11 YWHAH GPS1 C19orf33 LRRC59 RGL4 HPS1 MYL9 PPBP
Column: ZJEV_9_1729646.nxml--Unnamed_0; ZJEV_9_1729646.nxml--Fold-Change_Log2
Caption: the robust identification of a total of 15 differentially expressed genes across patient groups (**Table 2**)  Differentially expressed genes after transcriptomic analysis of circulating EVs. Controls (Ctrl, n = 12), intermittent claudication (IC, n = 12) and critical limb ischaemia (CLI, n = 12)Gene nameAESMPDU1IL16DNAJC8C19orf33LRRC59PPBPGPS1MED11S100A9MYL9YWHAHHPS1RGL4LCN2

Paper: PMC7048174
